Source: Rummagene, which extracts columns of genes from supplementary tables. Genes are given as human symbols even where the study used another organism, and not in the table's order.

Genes (30): AGTR1, APC, CCL2, CCR3, CDH5, COL4A2, COL4A3, COL4A5, CSF2, EDNRB, GNA11, GNAI1, IL1B, IL1RN, IL2RA, IL6, IRS1, KDR, KIT, KITLG, LAMA5, LAMB1, MMP9, NEDD4, OSM, PLCB4, PTK2, TJP1, TNS1, VWF
Column: DataSheet1.xlsx-Table_S2-Unnamed_1
Caption: Click here for additional data file

Genes (30): AGTR1, CCL13, CCL2, CCR3, CDH5, COL4A2, COL4A3, COL4A5, CSF2, EDNRB, GNA11, GPR132, IL1B, IL1R2, IL1RN, IL2RA, IL6, IRS1, KDR, KIT, KITLG, LAMA5, LAMB1, MMP9, OSM, P2RY6, PLCB4, PTK2, TJP1, VWF
Column: DataSheet1.xlsx-Table_S3-Unnamed_1
Caption: Click here for additional data file

Genes (30): AGTR1, CCL13, CCL2, CCR3, CDH5, COL4A2, COL4A3, COL4A5, CSF2, EDNRB, GNA11, GNAI1, IL1B, IL1RN, IL2RA, IL6, IRS1, KDR, KIT, KITLG, LAMA4, LAMA5, LAMB1, MMP9, OSM, PLCB4, PTK2, TJP1, TNS1, VWF
Column: DataSheet1.xlsx-Table_S4-Unnamed_1
Caption: Click here for additional data file

Genes (30): CCL13, CCL2, CCR3, COL4A2, COL4A3, COL4A5, COL6A5, DAG1, FBXO21, GHR, GPR132, GPR183, GPR84, IL1R2, IL1RN, IL2RA, IRF4, KLHL42, LAMA4, LAMA5, LAMB1, NTN4, OSM, P2RY6, PTPRB, SLC2A1, SMAD7, TNFRSF9, TNS1, VWF
Column: DataSheet1.xlsx-Table_S5-Unnamed_1
Caption: Click here for additional data file

Genes (30): ALCAM, CCL13, CCR3, COL4A2, COL4A3, COL4A5, COL6A5, DAG1, DST, GHR, GPR132, GPR183, HAVCR2, HECW2, HPGD, IL1R2, IL1RN, IL2RA, KLHL42, LAMA4, LAMA5, MACF1, NFATC2IP, NTN4, OSM, P2RY6, PTCH1, SEMA6D, SMAD9, TNFRSF9
Column: DataSheet1.xlsx-Table_S6-Unnamed_1
Caption: Click here for additional data file

Genes (7): CCL13, CCL2, CCR3, COL4A2, IL1RN, IL2RA, VWF
Column: DataSheet1.xlsx-Table_S14-Table_S14_The_mRNA-miRNA_pairs_of_targeted_genes_and_miRNA
Caption: Click here for additional data file

Paper: PMC8595135
